Paper: PMC8971511 (part 6 of 6)
Source: Rummagene, which extracts columns of genes from supplementary tables. Genes are given as human symbols even where the study used another organism, and not in the table's order.

Column: 41392_2022_905_MOESM15_ESM.xlsx-shA2_72hvsshA2_0h_RI-geneSymbol
Caption: 5’ ss exon (A5E), mutually exclusive exons (MXE), and retained intron (RI) (Supplementary Fig. S**2**)  Supplementary Table 2 RNAXXXseq
Genes (2095): ECSIT RNF215 IFT22 ACADVL MLXIPL ATXN7L2 RAD9A AFTPH RHPN1 EFNA1 TUBB6 ATP13A1 SMARCC2 AKT1 IKBKB MLF2 ADAR PTK7 DHX37 PGGHG WDR62 GTF2H2C C9orf72 KDM5D TSLIG2 ZFYVE26 IMPDH2 PTPRF NIP7 GTF2F1 MIB2 DSN1 CDIN1 DVL2 IQGAP3 SPTAN1 APEX1 BAZ2A MRPS22 ELP5 TTC23 RTTN EIF6 POMGNT1 PLOD3 CDC42SE1 SPSB3 U2AF1L4 SRA1 NR4A2 UPF1 PPM1M DDX11 ACBD4 PEX1 GRIN2C L3MBTL2 MAP4K2 THADA CRELD1 TOX4 EMD PISD AKR1C1 TCF4 CACNB3 PPP2R3B DENND4C TEDC2 TXNRD2 OAZ1 UBE2D3 PREB HSF1 ACTG1 TECR RWDD2B OSBPL2 PTPN18 SCARB2 ISCU HEMK1 USP5 NR1H3 ANKLE1 MANBA TUBA1B ENDOV CNOT3 REX1BD HNRNPA1 ARTN FBXW7 PIAS3 RPLP0 TPRN RHOT2 BCKDK MITD1 ATP6AP2 CPLANE1 TTC31 FDXR ERCC3 THOC1 HAGHL MOK DHX38 TMEM116 GPAA1 ACTR1B PRAME H3-3B RPL14 LIME1 BLTP2 P2RX7 CATSPER2 MAT2B CCDC150 AHCY DYNLL1 B4GALNT1 DMTN AUP1 MAP7D1 DTX3 CD55 RNASEH2C PLPP5 NOL3 NT5DC2 GADD45B DDX17 JUP ABL2 YIF1A MRPL28 SEC14L1 ILF3 RMP64 SAMD9L GPS2 MCM9 WRAP73 GMPPB CD46 CPNE1 C14orf93 CHD6 TBC1D10A KLHDC2 GATD3 CLTCL1 MAPK15 KDM5B NSD1 ULK3 RUVBL2 TBCA SLC12A4 COL9A3 FLII COQ8B POGLUT2 MAN2C1 ANK3 OS9 MED17 RECQL TASOR2 DCAF11 ECM1 NECAP1 NME3 CPT1B SEMA4B ADCY6 GNL3 WDR45 ADARB1 UROD CDIPT TRMT1 TRIM22 HPS4 BBS2 CFAP119 ADAM17 VCP ATRX RABGGTA DCAF13 SKIC2 TMEM208 PLAGL1 HSD17B4 NBEAL2 ESPL1 SPNS2 RHOC POMZP3 ACD PIGO CALM3 RBM3 ZDHHC5 PARP1 PPME1 FXYD5 DHX57 FAM219B TMEM107 ARF5 MACF1 ABCB8 SNX17 JMJD7-PLA2G4B CAPN2 TFPI NID2 CSNK1G2 EXOSC9 ACTR10 TMEM59L MAPK7 DDX5 ANKZF1 CFH TACO1 PSMB4 CD164 RBM5 THAP7 DDX56 RELA SIRT7 KDM3A FKTN ATP6V1B2 EIF3G MAP3K1 ZNF3 XBP1 RNF167 PPP4C ALDH3A2 GALT SLC7A6 NOTCH4 DUS1L PPP2R2A ATRIP WDR83 TLCD3A EIF5A VARS2 PAN2 PPP1R16A DDX27 BAX RPGR WBP1 SEC14L2 BIRC2 EIF4G1 NF1 SF3A2 ALS2CL SMTN NUBP2 AMT CCS MAGOHB DYNC1LI1 BCKDHA ITSN1 POLD1 HYOU1 GCDH KIFC2 PAF1 STAT6 PDHB NOMO1 PSMD8 BTBD19 UBXN1 PLEKHG3 GUCY1A1 SLC2A11 CCDC14 SCHIP1 AKT2 CARD8 ABCC3 HDAC6 ZNF598 SHMT2 BCLAF1 DERL3 P2RX4 ACP6 STX18 RPS4X SYNE3 TMC6 EIF3M PDE4A NBPF9 PLXNB2 STIL MDP1 RPS9 MDK KCNN4 CARMIL3 SLC10A3 WDTC1 MRNIP TMEM259 RAB26 RNH1 NUDT5 CTSF TRAF4 ECHDC2 TRMT2B ATAT1 SLC26A6 IGFN1 RUSC1 PRIM1 IRF9 HARS1 CXXC1 PLD3 NDUFS7 MYL6 HNRNPH3 HARS2 DCXR PKD2 LOC102724594 SPATA20 EIF3D TAF1D CUEDC1 MRPL52 MROH6 RAB34 VWCE CBS CD151 ANAPC5 ZG16B DCTN2 SLC2A6 ZNF692 NUDT8 RBCK1 POMT1 RNF214 ATP1A3 CNTROB TSEN2 ASIC3 RASAL1 IFT172 CTNNB1 GOLGA2 NIT2 USP16 B2M PRX BCL2L11 USP39 PIGS TRABD RGL2 DDIT3 BDH2 EEF1A1 TLN2 XPOT TARDBP PTCH1 PCYT1A UCKL1 HAX1 DPP7 TM4SF1 NMRK1 ABHD11 RABL6 NT5C ANAPC4 TGFB1I1 MEN1 BECN1 OTUD5 PDCD2L PSRC1 POP5 CCNB2 ID1 MCAM HSD11B1L CAD ATP5F1D NKTR CEP192 RPL37A TRPM4 POT1 NRBP2 FBL DDX55 TMEM106A TRIM16 TMEM147 SCART1 TNFAIP2 HID1 RPS7 CFAP20 GOLGA8B PABIR3 LONP1 NUCB1 ZNF655 URM1 FTSJ1 TRPM7 EEF1D HIP1R AP1G2 SLC27A1 TTC12 SLC3A2 NXF1 ARSA SLC25A37 MBD1 ZSWIM7 CHCHD7 PPIE PACS2 ADD1 PNCK EIF2B4 FN1 TPCN1 EMG1 STK40 FAHD2B AACS CBARP FZD6 MIIP HMGN2 NPEPL1 CELSR3 TAF9B POFUT2 TDRP UBA5 HFE SLC39A9 PER1 TRMT112 ATXN2L ATOSB CDK4 EPS8L1 AKR1C2 BRPF1 PHB2 NR2C2AP COG2 ARGLU1 HLA-C ALDH3B1 PTGES2 PCSK4 CSTPP1 POMT2 COMMD3 NCKIPSD FLOT1 SLC75A1 PIP4P1 RPAP1 ASTN2 EOGT AP5Z1 SLC25A45 ARHGAP21 ARHGAP27 PDZD7 ZMIZ2 TRNAU1AP TKFC PHF12 GMPPA WDR55 ATF4 RUFY1 CAPRIN2 RASSF4 EIF3C UBE2T HCN3 NR1H2 PPP1CA ITGB4 TSPYL2 TIMCC CFB PGAP1 GNB2 SCRIB FUS TINF2 OTUB1 COQ10A MLKL MYRF DNAJC4 TBC1D25 NAPEPLD HMGN1 RPS21 ADAM8 RPS10 ATP7B FAHD2A IDI1 PA2G4 DMAC2 PML NISCH PNPO MOGS SART1 DNAJB12 PSMB8 CACNA2D2 TSLIG3C RPS11 SAT2 SAMHD1 H2AZ1 APBB1 CCNL2 GRINA ITGA3 PINK1 AMD1 CERS4 STK11 TMEM218 PKD1 BBS1 IFT88 PYCR1 WDR19 USP14 ATG16L1 RFC5 CDK11A TTC19 ABHD16A COPS5 ABHD14B ASPSCR1 WDR73 RPS6KL1 NUDT17 B9D1 DHRS13 C1QTNF12 RPL17 ZBED11 BCAM E2F4 PSMA1 ARL2 PPFIA3 COP1 IFT122 ZMYM2 ENTREP1 TUBGCP4 VPS26C PSMD2 TUBGCP6 WRAP53 SLC41A3 SLC35H1 NDUFV1 GPAT4 CANT1 TFAP2A MTF2 HLA-F NAA40 STAT2 NONO PRICKLE3 PFKM DRAP1 ANKRD13D FBXL6 SOCS2 CLU NFATC4 MUTYH ARL8A RAD51D GNG5 SRSF1 SIDT2 TRIP6 ZNF446 CDCA7 ABTB1 YIF1B ANKRD54 ZSCAN31 NFKBID MLXIP THOP1 IGF2R NUP54 PNPLA7 EGFL8 SPG7 TJAP1 LAT RLIG1 GMIP DRG2 CHD4 SLC25A3 ALPK1 PHAF1 CHMP2A ANKS3 MRPL4 STMN1 UCK1 NADSYN1 IBTK ARMC10 FBXW5 COG4 RREB1 GSDMD SRSF4 RPS6KB1 BMAL1 RBM39 SKIC3 PHIP MYO9B PLA2G4B MAU2 FADS3 SELENOS GTPBP2 IFI44 CLK3 KLHL35 TTC5 LRCH4 DPP9 GTF2H4 SNRPE RTF2 COPS6 HTT ZBTB35 POLR3C ACCS ABCA2 MAT2A ATG4B MPHOSPH8 TRIM33 LIN37 CASKIN2 ANXA5 CCDC9B SCARB1 SETD6 NARS1 RPL12 GET4 CLCN7 GSTK1 FAM107A CDCA5 CAMKK1 ARFGAP1 AMZ2 MAMDC4 FIBP MAGED1 SRSF7 OXA1L DNMT1 PDXDC1 FCHSD1 DDX41 SAFB HNRNPM ARFRP1 BSDC1 STING1 NCK1 C1R MTX1 ROBO3 KANSL2 MYBBP1A EFEMP1 ORC2 BRD9 CCAR2 PNPT1 DCAF15 RAN FHIP2B YWHAB CCDC136 ZDHHC13 MCRS1 CYP27B1 IFI16 DAP3 TDG TUBA1A ARHGAP33 RIPOR1 PLEKHH2 PCNX2 ZKSCAN1 NOP2 LRRC41 FGG RPL28 CCDC78 PTMA RPL13A ZSWIM8 CHTOP MTHFR NR2C2 CCDC28B RRAS PLCD4 GCGR RMC1 CARD9 FBXW10B RPL7A ATAD3B PCDHA13 USP11 RPS28 TUBA4A CDC37 MMS22L BEST1 FARSA NARF SSR2 KAT6B RNF123 ELOB FSTL3 MTMR1 DGAT1 ZFAND1 PSME1 MOB2 NOL11 ZNF517 TGOLN2 EIF3B ITPRID2 LARP1B KLHDC4 RPLP1 KRTCAP2 NCKAP5L PSMC4 UBXN11 ARL16 MAGIX MVD CSRP1 SLC17A9 CDK18 ELOVL1 BRAT1 FBRSL1 CHD8 YDJC P3H1 KIZ SH3TC2 SLC22A5 TNRC6A UBA52 OCEL1 RPL11 DNAJC11 TCF25 KRIT1 PRRT3 HLA-DMA HEXD IPO4 RINL PLPPR3 DPH1 RNASEH2A NME4 OGFOD2 RPRD1A GON4L PSMC1 TIMM21 ILKAP CPNE2 KMT5C DOCK9 CREBRF GAK KRT15 CRTC2 PLEKHG5 CDK20 REV1 IRAK1 OXSM MAN2B1 ARL6IP4 MEGF6 MICAL1 SPRYD3 GRSF1 FLT4 YIPF3 RAD17 KLK1 GTPBP4 MFF EFTUD2 AKNA PSMD13 TRPT1 AQR SGK1 CASP4 ZBTB21 DPF2 YBX3 RELB RPAIN HCFC1R1 TTC8 REPS1 CYP4V2 PNPLA2 ZNG1A ECI2 POGZ BTN3A2 EPN2 NSUN5 AKAP8L MLST8 CLPP SSRP1 HMBS EIF2B5 PHF19 NDUFB10 WDR24 RBMX SGCE RPL9 BLVRB IL17RC SUN2 ATP13A2 PIGA PLSCR3 EXOSC8 KRI1 SIGMAR1 YJU2B LGALS9 ARHGAP32 ATP6V0B ADGRB2 ADAM10 DEDD KRT18 STOML2 AP1G1 IMP4 HADH KMT2D WDR81 USE1 QRICH1 FMNL1 TAP1 SLX4 RHBDF1 NDRG2 PHPT1 DENND5A ZYX ESYT3 DBN1 NPAS2 TYMP ITGB1BP1 NR2C1 RGS2 DOCK6 DDX39A CDK2 RAB4B PSMD12 SLC25A18 OCIAD2 ENOSF1 UNC45A SLC25A39 CENPX B4GALT3 MIF4GD USP20 ZNF276 PTPRN EXOC3 TM7SF2 RNASEH2B NAGA LSS SLC37A4 ZSCAN25 IDH3G RANBP3 RAB24 CDK16 PIDD1 UCHL1 PPM1F KDM5C CYB5D1 PTBP1 INPPL1 PI4KA TSPAN31 FTSJ3 ZBTB17 SUGP2 MROH1 CCDC24 RPS15A WDR6 PIN1 MED15 DUS3L LTA4H RAB15 SHISA5 FASTK ELAC2 RHBDF2 NCAPH2 GALE MRPS18A GSAP EIF5 GFUS SLC9A6 ARHGEF18 TRMU BMI1 IFT140 NICN1 MICALL2 MAEA PAXX FKBP2 SMOX TMEM222 CYB5A SFT2D1 TMEM41B PLCD1 INTS8 TPM1 CCDC90B UNC119 CARS2 SNX15 PPP1R12C FAM135A VARS1 KLHL21 PCYT2 WDR12 HSPE1 ORMDL1 ZNF653 CYTH2 GATD1 RALGAPA1 CHTF18 BCL3 RIOK1 TFR2 CUTA EFHC1 RAD23A ARHGEF40 ACAA1 FGFR1 STX16 SEMA3B FXR1 ADA NDRG4 SMYD2 NAT9 NABP2 TROAP KIF22 SH3BP2 NTRK1 VPS13B TP53 GRK2 DDX46 TMUB2 TJP2 SYVN1 HDGF CELSR2 UBE3A SH3TC1 GBP1 DET1 MAPK8IP3 PRR14 NOP53 DHRS1 PRC1 LRP1 IDH3B ZNF789 MINK1 TMEM141 HSPA9 METTL2B FCSK KDM3B CDC45 ACY1 STARD9 TRIM14 DENND6B RPL19 TNK1 GCH1 NPC1 DCAF7 RMND5B RCHY1 C8orf33 APBB3 DYNC1H1 ZC3H18 SNX27 RPP21 LIG3 ZDHHC4 TNFRSF14 ANKRD13B KCNAB3 MAP2K2 PITRM1 LDHD EEIG1 KRT80 GLYCTK MOSPD3 PLEKHA1 ALDH16A1 PPIL2 TMX2 DDX51 DXO NPEPPS GMPR2 TPR ARHGAP35 NOP56 ZNF248 VPS13D CXCL3 CRACR2B STARD3NL DRC4 MAP3K6 ASL ELMO2 HELZ2 MST1 HNRNPL TCEAL4 RPS27 CCHCR1 CENPT QTRT1 METTL23 NDUFA10 MSRB1 ARID1A KATNB1 GRN FNBP1L LAMB2 P4HTM SSB ZNF232 RPS3 PFKL HERPUD2 NFKBIA PHF1 MRPL2 CETN2 UBE2V1 RABGGTB EIF4G2 MATR3 CYBA NAGPA BTF3 SULF2 GNAS EML2 IFT27 THOC6 LZTR1 ARAP3 DYNC2H1 DDX23 CEP131 NOL8 RPS27L JMJD8 RBM33 PSMD4 PCK2 DCTN1 SBF1 CCNK DPAGT1 AKR1B1 SBNO2 TAF1C PPT1 DHRS2 NDEL1 GRB7 SCYL1 EWSR1 NSMAF CTPS1 PNISR COPG1 SCAMP2 PLEKHG4 ITSN2 TRIP10 RPS6KB2 PLK3 STXBP2 GORASP1 SULT1A2 DGKZ BCS1L EML3 RBM41 CASP2 CNKSR2 DLG1 LMNTD2 SZT2 INTS6L BHLHE40 SETD4 KRT8 LPCAT3 MCM7 HACL2 TRAPPC6B PFAS TSC2 NECAP2 BIRC5 LDAF1 STUB1 PLXNB1 STRN4 CENPV SLC20A1 SUOX HNRNPLL GLG1 SLC25A11 CLN3 PPP1R35 MED12 ABCD4 MFSD8 GCA SGSM3 IRF5 MYD88 COPA GTF3C1 RELT KTN1 PTTG1 TSNAXIP1 C21orf58 TPP1 HECTD3 CCDC125 EDC4 APEH TRIM41 ALOX15 SNRPA1 SLC2A4RG TCF7 DNAJA3 PGAP3 MPDZ HMGA1 GDI2 WWP2 PNKP SPAG5 TIMM17B CC2D1B FAM241B PBXIP1 SLC9A5 METTL17 NKIRAS2 SAP30BP TPM2 SUN1 MTMR11 GUK1 USF2 HDAC10 MRPL55 CDK10 SH2D3A RGL3 SYMPK UQCRC1 USP15 CLCN3 LTC4S EPB41L2 FAH MED23 DDX19A DENND4B BICD2 PKN1 PODXL AMBRA1 PPP1R7 EPB41L3 PIGT DDX52 RGS11 SHFL TMEM120A COMTD1 PTPRM ALKBH2 COCH ZWINT RPP30 E4F1 SIRT6 S100A13 TFAP4 CWC15 RPL31 RBM25 AZIN2 ZNF7 ZNF181 APC2 ASXL1 MYO18A ECH1 PCBP4 RSRC2 UNC93B1 PRPF39 MAN2A2 HDAC1 SF1 MRRF PPP2R1B FTH1 GALK1 GGT1 MICU2 SREK1 NIT1 WDR74 EPC1 PAX6 BTN3A1 FAM3A CSK C1QTNF6 NAA25 RNF220 LGALS1 PRMT5 HAUS5 ANKRD11 TAMM41 MZF1 PPOX HMG20B NDUFS2 POLM MAGED2 PMM1 SSX2IP LLGL2 CLK4 SSR4 TCEA2 BRAF CCDC159 PCBP2 DPF1 PHKG2 MTG1 TMEM184A RAB3IP UQCRQ INO80E PIH1D1 GABARAPL1 MRPL23 ETV4 METTL4 IDH3A CPSF1 BTNL9 GNPTG EEF2KMT CREBZF RPSA CYB5R1 TONSL TSTD1 ABCG1 EIF1 SEC24C CTU2 ZC3H14 TMEM138 ZNF383 FANCI FZR1 MECR METTL22 MAP3K14 NOSIP HDAC3 SYNE1 FLNB PTPN6 CLUH TMEM234 UBR1 UBQLN1 KIAA1671 TBK1 ZNF317 TMEM80 IFT43 SPAG4 RRM2 ZMYM5 TMEM98 SLC35B1 CCNDBP1 FAM50A CLCN2 STARD3 TSPAN4 GSTP1 HSP90B1 PORCN CDC23 TPM3 PTPN21 CNPPD1 DHX9 RPL13 PSMA4 MYL6B ST3GAL1 NAGK AAAS VPS33B L3MBTL1 PABPC1 VPS28 SFI1 USP34 NDUFS3 RBBP7 LYPLA2 CALCOCO1 RACK1 DHX8 TMEM150A MSL3 EPS8L2 NECAB3 PLSCR1 HDAC8 SLC38A7 TNS3 GIGYF1 CDC40 NEDD1 PLEKHN1 PTPRS SMARCE1 RASSF7 NOXRED1 SIPA1L1 RFNG BRD2 FBXO9 POLR2G KAT8 SRP14 CPNE3 COL6A3 ARRDC2 TAF15 NUP62 IL12A PLEKHM2 SPACA6 RNF126 TMEM33 CAPN1 TMEM94 CLPTM1L VMA12 PNP RAPGEF3 NACA GSTZ1 ABHD14A-ACY1 CKB GTF3C2 CDCA3 RRP12 ARID5A STRADA FAM133B CARM1 ENO2 EZH2 OGG1 ATP2A3 SETMAR RBM45 ANKHD1-EIF4EBP3 PPP5C CD274 SSBP4 POLK TMEM175 MGAT4B INTS3 MTUS1 ABCB6 PRKAG1 TNXB OSGEPL1 GBA1 VDAC2 RPL30 LPCAT4 MOV10 PITPNM1 TOP3B PLCB2 DALRD3 CORO1A KAZN NEK9 MPDU1 MTO1 COMMD7 SASS6 CREB3 AASS MKRN1 SLC25A1 SREBF1 NPRL2 SUPT7L HSPG2 STK31 PELP1 CIZ1 TNFRSF10B RPL10A ILK ARF1 NF2 HADHA NCAPD2 MMS19 RPS17 ARPC3 EME1 LMLN LMNA UHMK1 WHR1 TRIM66 ZGPAT NEK8 CIAO1 TMEM79 EBF4 CFAP410 PICK1 GPC1 ERCC2 ARAP1 WDR11 FASTKD4 ARHGEF16 ZNF593 LRTOMT ATG16L2 XAB2 DKC1 SMARCD3 OPLAH RPL3 HIRIP3 GPD2 SMPD4 PGAP2 PFDN5 ATPAF2 IQCK CCDC57 VPS51 STX4 UBXN4 ZSCAN2 PARP9 PCIF1 ZFP69B MAP3K7 ZNF333 SRSF5 ITGA2B TSPAN17 LEMD3 TCIRG1 ZFC3H1 TMEM52 DPM2 USP42 SAMD4A GBA2 CUL9 GPS1 RNF40 JTB BTBD3 AMDHD2 C1orf35 CEP170 RBM8A RAVER1 SPEG BAP1 SRRM1 EFCAB7 PLPBP SORBS3 ACP2 IFT80 MTA2 OST4 SLC44A2 PROC CARS1 NPIPA1 HRAS HGS ADHFE1 UNC50 DPH7 QKI COL3A1 CFAP298 NSMCE1 ESYT1 PRRC2A MPP2 ZNF438 CARD19 XPO1 PSME2 LAMA1 RGP1 TATDN1 LTBR DACH2 AAMP TNS2 SHKBP1 SLC33A2 ABCF3 GPATCH2L C1orf159 SMARCB1 ZNF76 LUC7L DEF8 TBC1D20 ALDH3A1 NDUFAF7 VIM ATG4D TAPBPL MCOLN1 FYCO1 ELMOD3 NPHP3 UGP2 PRDM5 EXOSC2 TEPSIN FLAD1 SRRM2 DDX39B SLC29A1 CHID1 INVS NPHP1 DGCR8 DRC3 METTL3 COMMD4 CTCF ARHGAP4 POLR2J3 DHPS RSRP1 ASCC2 RALGDS PRPF40B MOCS2 HOOK2 HDAC7 C1D XRCC1 TIAL1 ANKRD52 HLA-DOB UBL5 ZCCHC8 ACTB IL11RA DUSP28 PLD2 RSKR INTS11 SOD2 PTGR2 EHMT1 TRAPPC4 CCER2 PMPCA SLC47A1 ACAD11 CACNA2D3 TRA2A NSMF LRRC57 HTRA2 PIGH DDX3Y SSH3 REC8 NGDN RANBP1 ZNF10 IRF7 GIT1 SGSM2 GDPD3 MED25 TSEN54 NELFCD NUCLEOLIN HEXA RPL4 HSF4 CHCHD5 EIF4A2 IL17RB ARRDC1 LRRC49 ARHGDIA PAQR6 TMED9 CD9 FDX2 TIMELESS TPT1 MCRIP2 EHMT2 COX4I1 RBM6 SDC3 OGT CSNK1D GGNBP2 ARHGAP23 B4GALNT4 DDB2 CDK5RAP3 GGA3 MED8 HDLBP SNRNP25 ACAD9 STK16 HSPH1 TBL3 CNBP UBE2Q1 WDR90 RPS15 CTDNEP1 NUP88 MFSD2A CRIP2 ARHGEF4 NOC3L TMEM161A DVL1 TRAPPC2L RCCD1 CCDC88A DPP3 TRPV1 RELL2 METTL25B DDX24 FGD3 HAUS7 PQBP1 ADCK5 MAD2L2 PLEKHJ1 RETREG2 PCSK7 XPNPEP1 RAD54L2 CROCC CLK1 DARS2 COPS3 NT5C3B MSL1 CDC16 EGLN2 LAMP1 MAP3K12 PROSER3 DBNL TTLL3 RNPEPL1 MCM10 NFE2L1 ABHD17A PDPR WDR97 KLC2 CENATAC ATF3 POLG LEMD2 ATG9A DGKA GLYR1 EME2 GTF2H2 ALKBH6 PRMT2 ANXA4 TSC1 ZNF226 KDM2B LLGL1 ACTR3 MRPL20 SUPT6H C1orf174 MKNK2 HLA-A SLC33A1 RNF181 CSNK2A1 ZNF711 RUNDC3A UFD1 DYNC1I2 VPS52 ZFPL1 NPHP4 DNHD1 POLE3 MSTO1 ATP5MC1 ING4 ANKRD36B KIAA1217 CEP95 COQ8A LDLRAP1 DECR2 TANC1 CASP1 HNRNPH1 SELENBP1 EIF4A1 MED13L IRF3 POLR2I CAPG AXIN1 MAPKBP1 PSMC3IP ANKRD28 APBA3 BTN3A3 PSMB10 PLK2 BUD23 UBXN6 PTCD3 PRP4K MED22 PRR11 MUS81 NUP85 ZFYVE19 POLR3GL GPATCH4 TTC14 ITGA5 HAUS3 NUDT22 TMEM91 RANGRF TRIM28 MBD6 FBF1 MX1 TAB3 GGA2 PDGFC NEIL1 TRMT6 LMF2 RPL38 EXOC7 TRIM27 MORF4L1 ZC3H11A PHGDH AGER PIGQ DNAH1 ITFG2 JAG1 KLF16 DENND2B COX7C BRMS1 SLC4A11 MAF1 CYP4F3 TAF6 NELFE RNF213 ILF2 NAPRT TRMT13 RNF207 DAXX NCOR2 ADAMTS1 P2RX6 DDX3X ASAH1 HK1 FSAF1 C8orf58 CEP164 F12 CCDC82 SPATA7 ABCA7 RPS2 OSBPL7 RNASEK MMAB PSMC5 SERAC1 NMRAL1 CIRBP ACAD8 DLG4 CCT8 CPSF7 HNRNPU CEP350 PIP5KL1 PRKCSH SHPRH DPY19L3 NEURL4 MCM3AP ADM PDIA2 RPS18 HNRNPC GSDMB CCDC183 TCF3 G6PC3 TCAIM SARM1 DGCR2 U2AF1 ZNF34 SLC5A6 UAP1L1 TBCE COL7A1 POLR1C WAC KLF4 MTCH1 DVL3 RNF44 MTA1 HEMK2 CHKB GSS ZNF419 ZFAND2B SLC2A3 CHAC1 CTC1 MFN1 MRPS7 SLC35A5 TGFBI COASY VAMP1 RIOK3 ALAD VPS16 TNFRSF25 CCDC157 RPS27A SNAP23 COQ6 PXDN SPHK1 RPL18 PHF7 PLXNB3 DDX47 SPIN3 EIF2A LRRC46 C6orf136 SETD5 AP3D1 RPS26 PPIA NUMA1 ARHGEF1 PCCB RPL23 SETDB1 NOP16 DNAJC2 BRF1 IQCC SELENOM PSMB9 NUP35 KANK1 PDCD6 PDZD11 B4GALNT3 ADGRE5 LSR APAF1 RPS20 THBS1 DNAJB2 MAPK12 GTPBP3 EPOR STX10 POR CWC25 MLX MPV17 PILRB DHRS4L2 RPS16 TCOF1 MARF1 RAD52 RPL10 ABCC10 SEC31B CTSA WDR46 DZIP3 ARFGEF1 CERS2 CYP4F12 EED GAPDH CDCA2 NAA10 PRPF31 MPPE1 NLRC5 C2CD2L CREB3L4 IFRD2 NCAPG2 ADGRD1
